Paper: PMC12061573
Gene lists read by software from the paper's tables and supplementary files (Rummagene). Names were converted to human gene symbols, whatever the organism studied; row order is not kept.

Column: ab-24-0691.nxml-Table_1-Gene
Genes (10): BAX BCL2 CDX2 GAPDH GCLC GCLM NANOG NQO1 POU5F1 SOX2

Column: ab-24-0691.nxml-Table_2-Antibody_name
Genes (7): BAX BCL2 CAT GAPDH GPX4 HMOX1 SOD1
